Paper: PMC10033176
Source: Rummagene, which extracts columns of genes from supplementary tables. Genes are given as human symbols even where the study used another organism, and not in the table's order.

Column: 40494_2023_Article_903.nxml--Unnamed_2
Caption: the data, and obtained 10 primary design requirements and 23 secondary design requirements (Table **5**)  Transformation of user needs to design requirementsD1D2D3D4D5D6D7D8D9D10
Genes (6): ACKR2, CENPX, DIO2, DIO3, MAB21L3, UBA7
